Paper: PMC9970249
Gene lists read by software from the paper's tables and supplementary files (Rummagene). Names were converted to human gene symbols, whatever the organism studied; row order is not kept.

Column: IPHB_61_2168020.nxml--Targets_of_AOB
Caption: core targets were selected according to the comprehensive ranking of degree, closeness and betweenness (**Table 9**)  The top 10 targets of the Compound-Disease-Pathway-Target NetworkPIK3R1MAPK1PIK3CAPIK3CBAKT1AKT2MAPK14MAPK8SRCGSK3B
Genes (76): MTNR1B METAP2 SQLE NR1H3 FNTA POLB UGT2B7 SREBF2 CYP2C19 PDE4D NR1I3 F2R PER2 GLRA1 SLC6A4 PGGT1B AR PRKCG ACHE PPARD MTAP PRKCH TRPV4 CCNA1 GSK3A PPARG NPC1L1 PRKCQ SERPINA6 CTSD PTGS2 NOX4 STAT1 HSD11B1 DHCR7 PRKCA CDK8 VDR SLC6A2 NR1H2 CYP19A1 HCRTR2 BACE2 PTPN2 VAV1 NOS2 ESR2 G6PD TACR1 CYP17A1 PRKCE PRKCB PTPN1 PTGER2 PRKCD P2RX3 MYLK CHRM2 PTGES SSTR3 TBXAS1 RORC MAP2K1 RORA CYP51A1 PTPN6 HMGCR HK1 BCHE PTGER1 CES2 CDC25B HPN SHBG ESR1 TPI1

Column: IPHB_61_2168020.nxml--Unnamed_1
Genes (22): NR3C2 CCR1 CTSD REN EDNRB MAPK1 F9 CHUK APEX1 SLC6A3 CNR1 PTGS2 KDR PGGT1B NR3C1 PRKCE NOS1 C5AR1 PDE4D AKT1 F2R NOX4

Column: IPHB_61_2168020.nxml--Unnamed_2
Genes (22): MAPK8 TTR MMP1 KCNH2 JAK1 CSF1R ANXA5 F2 MYLK CXCR4 MAPK10 ALB MMP3 XDH CES1 MAOB APP MAPK14 ITGAL GSTP1 IKBKB HTR2A

Column: IPHB_61_2168020.nxml--Unnamed_3
Genes (21): APOA2 GC EGFR CASP3 BACE1 ABCC1 CMA1 PTPN11 GBA1 SRC TGFBR1 GSR TOP1 FDFT1 CHIT1 NR1H4 MMP13 MIF SCARB1 PIK3CG PDE5A

Column: IPHB_61_2168020.nxml--Unnamed_4
Genes (21): PPARA ELANE ARG1 SYK MMP12 CTNNA1 CFTR PARP1 F10 FABP4 DPP4 TTPA PLA2G2A CXCR3 NOS3 ADAM17 GSK3B HSP90AA1 NQO1 EPHX2 ABCB1

Column: IPHB_61_2168020.nxml--Unnamed_5
Genes (21): IL2 NR1I2 MMP7 CYP2C9 S100A9 KHK IGF1 ALOX15 MMP2 PLG PGF FABP3 GSTM1 ALDH2 MMP8 CCL5 F7 REG1A LCN2 SOD2 AHCY

Column: IPHB_61_2168020.nxml--Unnamed_6
Genes (21): F11 BHMT CSK JAK2 LTA4H ARSA AGXT C1S MMP9 PIK3R1 PLA2G7 MME DRD2 AKT2 ADORA2A LGALS3 ACE TEK RHOA TGFB2 PROCR

Column: IPHB_61_2168020.nxml--Unnamed_7
Genes (21): CASR ALOX5 STAT1 CASP1 IL6ST MAPT PIK3CB NAMPT PSEN2 BCL2L1 SERPINE1 LRRK2 MPO LGALS2 CETP PITPNA MTOR GSTO1 FGG PSEN1 PIK3CA

Column: IPHB_61_2168020.nxml--Common_targets_of_AOB_and_AS
Genes (22): NR1H3 AR SLC6A4 CYP19A1 CTSL ESR1 SHBG NR1H2 PPARG HMGCR NOS2 ACHE PPARD BCHE PTK2 PLA2G1B CYP2C19 HTR3A NPC1L1 SREBF2 ESR2 POLB

Column: IPHB_61_2168020.nxml--Target
Genes (10): MAPK14 MAPK1 GSK3B SRC MAPK8 PIK3CB AKT1 PIK3R1 PIK3CA AKT2
